Paper: PMC7178567
Source: Rummagene, which extracts columns of genes from supplementary tables. Genes are given as human symbols even where the study used another organism, and not in the table's order.

Column: 12987_2020_Article_193.nxml--Gene_symbol
Caption: and the FastStart DNA Master SYBR Green I mixture (Roche, Basel, Switzerland) with Riboloc R**1**  Overview of the investigated genes of interest as well as the used reference genes, their gene symbol, name and primersHPRT1ACTBGAPDHVWFALPTPACLDN1CLDN5OCLNTJP1F11RABCB1ABCG2ABCC1ABCC4SLC2A1SLC7A5SLC16A1
Genes (17): HPRT1, CLDN1, VWF, PLAT, ABCC4, SLC16A1, GAPDH, ACTB, SLC2A1, CLDN5, ABCB1, F11R, ABCG2, SLC7A5, ABCC1, TJP1, OCLN
